Paper: PMC10898408
Source: Rummagene, which extracts columns of genes from supplementary tables. Genes are given as human symbols even where the study used another organism, and not in the table's order.

Column: IWJ-21-e14532.nxml-TABLE_4-Gene_symbol; IWJ-21-e14532.nxml-TABLE_5-Gene_symbol
Genes (10): COL1A1, IFNG, IL17A, IL1B, KRT6A, MMP9, SPP1, TGFBI, TNF, VEGFA

Column: IWJ-21-e14532.nxml-TABLE_6-Gene_name
Genes (5): CD44, IL17A, KRT16, MMP9, TNF
